Source: Rummagene, which extracts columns of genes from supplementary tables. Genes are given as human symbols even where the study used another organism, and not in the table's order.

Genes (20): CTNNA3 PIGG AUTS2 GRIN2A CNTNAP5 PTPRT LRRC4C GRM8 AIFM3 TRIP12 SDK1 RBFOX1 RSRC1 MIB1 AHI1 DPP10 EHMT1 KHDRBS2 PRKN GRM7
Column: 41525_2021_271_MOESM5_ESM.xlsx-Sheet1-Genes_involved
Caption: The **3**  Supplementary Data 3

Genes (27): AHI1 LRRC4C DPP10 GRM8 RBFOX1 PTPRT CADM2 SDK1 KHDRBS2 PRKN CNTNAP5 EHMT1 AUTS2 CTNNA2 MECP2 TRIP12 CTNNA3 GRM7 GRIN2A AIFM3 RSRC1 LAMA1 APBA2 ARHGEF38 MIB1 IGBP1 PIGG
Column: 41525_2021_Article_271.nxml--Genes_involved
Caption: The 3**2**  List of clinically relevant CNVs found in the patients with autism spectrum disorderPathogenic/likely pathogenic CNVsCADM2 + 10 genesAUTS2EHMT1BBS4, NEO1 + 31 genesMECP2 + 15 genesVariants of uncertain significance (VUS)CTNNA2 + 6 genesDPP10CNTNAP5TRIP12GRM7RSRC1PIGGARHGEF38 + 3 genesKHDRBS2AHI1PARK2SDK1GRM8CTNNA3LRRC4CAPBA2 + 5 genesCHRNA7 + OTUD7ARBFOX1GRIN2ALAMA1 + 2 genesMIB1PTPRTAIFM3IGBP1 + 10 genesSMS + PHEX

Paper: PMC8755789
